Paper: PMC9021266
Source: Rummagene, which extracts columns of genes from supplementary tables. Genes are given as human symbols even where the study used another organism, and not in the table's order.

Column: 41467_2022_29747_MOESM1_ESM.docx-0-Antibody
Caption: muscle layers were peeled from dissected esophagi and resulting epithelial-enriched tissue sheets (Supplementary Fig. **S1**)  Supplementary Information
Genes (6): GSTA4, RPS3, KRT13, RPL10, KRT5, GSTP1
